Paper: PMC7428010
Gene lists read by software from the paper's tables and supplementary files (Rummagene). Names were converted to human gene symbols, whatever the organism studied; row order is not kept.

Column: 41598_2020_70440_MOESM8_ESM.xlsx-Supplementary_Table_5-Gene
Caption: analysis, we included target genes of glutamate receptor antagonists in PhenoCluster 4, such as GRM**5**  Supplementary Table 5
Genes (18): CHRM1, CHRM2, GRIA1, GRIA2, GRIA3, GRIA4, GRIK1, GRIK2, GRIK3, GRIK4, GRIK5, GRIN1, GRIN2A, GRIN2B, GRIN2C, GRIN2D, GRINA, GRM5
